Paper: PMC10194840
Source: Rummagene, which extracts columns of genes from supplementary tables. Genes are given as human symbols even where the study used another organism, and not in the table's order.

Column: fgene-14-1177204.nxml--Related_gene_or_gene_locus
Caption: the 665 genetic phenotypes reported in Emirati subjects is available online (Supplementary Table S1). **Table 1**  Selected disorders from the list of genetic phenotypes reported in Emirati subjects. Disorders with names in bold were first mapped or described in Emirati families. Names in italics indicate unmapped disorders where familial cases have been reported on CTGAPLCB3CNOT1MDC1B2q23-q316q14.1METTL23SRD5A3CLDN19BMPR1AMMP15FGFR3ITFG2VPS26CIFIH1
Genes (11): BMPR1A, CLDN19, CNOT1, FGFR3, IFIH1, ITFG2, METTL23, MMP15, PLCB3, SRD5A3, VPS26C
